Paper: PMC5567385
Source: Rummagene, which extracts columns of genes from supplementary tables. Genes are given as human symbols even where the study used another organism, and not in the table's order.

Column: 41598_2017_9481_MOESM5_ESM.xlsx-Initial_AD-SUPPLEMENTARY_TABLE_4; 41598_2017_9481_MOESM2_ESM.xlsx-Initial_-_Control-Gene_names
Caption: Related Manuscript File
Genes (110): ACADS, ALAD, ANXA4, AP2S1, AP3D1, APOE, APOO, ARHGEF7, CAPN2, CAPN5, CD38, CD81, CD9, CDH2, CLASP2, CLIC4, CMBL, COMT, COPS4, COTL1, COX5A, CPNE1, CSDE1, CTTN, CUL3, DBT, DCXR, DDX1, DHX9, DMD, DMXL2, DNPH1, DYNC1I1, DYNC1LI2, EEF1A1, EFHD2, EFTUD2, EIF3B, EPHX2, ERC1, ERLIN2, ESD, EZR, FABP5, FARP1, FGB, HEPACAM, HNMT, HNRNPU, IGSF8, INPP1, ITGB4, JUP, KPNA3, KYAT3, L1CAM, LHPP, LRPPRC, LYPLA2, MMUT, MSN, MYADM, MYH11, MYO5A, NOS1, NSF, PALM, PHGDH, PHPT1, PLEC, PON2, PPP1R1B, PRXL2A, PSAT1, PSMB5, PSMD12, PSMF1, PTPRA, RAB35, RDX, RPS7, S100B, SCRIB, SDR39U1, SEC13, SERPINH1, SF3B2, SF3B3, SMAP1, SNAP25, SORCS2, SSBP1, STMN1, STXBP1, SUCLG1, TBC1D9B, TJP1, TNC, TNIK, TNPO1, TOMM70, TPT1, TRIO, TXNDC17, UFL1, USP7, VIM, VPS26B, XRCC5, YES1

Column: 41598_2017_9481_MOESM5_ESM.xlsx-Intermediate_AD-Olfactory_bulb; 41598_2017_9481_MOESM2_ESM.xlsx-Intermediate_-_Control-Gene_names
Caption: Related Manuscript File
Genes (124): ACBD7, ACLY, ACOT13, ALAD, ANXA7, AP2S1, AP3D1, ARF5, ARPC1B, ARRB1, ASS1, ATP2B4, BASP1, BCAP31, CACYBP, CALM2, CAMK1D, CAPN5, CBX3, CD38, CLASP2, CMPK2, COL18A1, COX5A, COX6B1, COX7A2, CPNE1, CPNE3, CTBP1, CUL3, CYB5B, DBN1, DCLK1, DCXR, DMXL2, EEA1, EIF3B, ELOB, ERAP1, ERP44, FECH, FGB, FLOT1, FNTA, GCA, GFAP, GFUS, GNAO1, GNB5, GNPDA2, GSTM1, H3-3A, HDGFL3, HNRNPH2, HNRNPM, HSPE1, IQGAP1, ISOC2, ITGB4, KHSRP, KPNA3, KRT9, MAP1S, MARCKS, MIF, MMUT, MYH11, MYO5A, NAE1, NCKAP1, NDUFV2, OTUB1, PCBP2, PGM2, PHB2, PIN1, PITHD1, PLXNB2, PNP, PPP1R1B, PRKRA, PSMB4, PSMD12, PSMD4, PSMD5, PSMF1, PTPRA, PTRHD1, RAD50, RALA, RPS5, S100A13, S100B, SERPINB9, SERPINH1, SF3B2, SFXN3, SLC25A22, SLC8A2, SMARCC2, SNU13, SNX2, SOD1, SORCS2, SPART, SRPK2, SSBP1, STMN1, STXBP1, SUCLG1, TAGLN, TNC, TNIK, TPM4, TPT1, TRIO, TST, TUBB, TUBB6, TXN2, TXNDC17, USP7, VPS26B, YES1

Column: 41598_2017_9481_MOESM5_ESM.xlsx-High_AD-Olfactory_bulb; 41598_2017_9481_MOESM2_ESM.xlsx-Advanced_-_Control-Gene_names
Caption: Related Manuscript File
Genes (158): ABLIM1, ACAT2, ACTR3, ADAM10, ALAD, ALCAM, AP2S1, AP3D1, APOE, APOO, ARPC1B, ARRB1, ATP1A3, ATP2B4, ATP5PB, ATP6V1D, ATP6V1H, BASP1, BCAP31, BZW1, CACNA2D1, CALM2, CAMK1D, CAPZA1, CD44, CD59, CDH2, CDK5, CLASP2, COL18A1, COMT, COX5A, COX7A2, CPNE1, CUL3, CYB5B, CZIB, DBT, DCLK1, DCTN3, DCXR, DDT, DYNC1I1, EEA1, EFTUD2, EHD3, EIF3B, EIF4A2, ELAVL1, ERAP1, ERP44, FAH, FDPS, FGB, FLNC, FUS, GAP43, GFUS, GLO1, GNAO1, GNAZ, GNB4, GNB5, GNG4, GNPDA2, GPS1, GSN, H2BC12L, H3-3A, H4C1, HNRNPA1, HNRNPH1, HSPE1, HYOU1, ISOC2, JUP, KPNA3, LANCL2, LARS1, LGALSL, LMNB2, LRP1, LRRC4B, LYPLA2, MACROD1, MAP1S, MAP2K2, MATR3, ME1, MMUT, MTX2, MYH14, MYO18A, NACA, NANS, NAPG, NAPRT, NCAM2, NDRG4, NFASC, NIPSNAP2, NOS1, OTUB1, PALM, PCBP2, PHB2, PIN1, PIP4K2B, PON2, PPP1R1B, PRKAR2B, PRPSAP2, PSMA2, PSMC2, PSMD12, PSMF1, RAC1, RALA, RBM4, RBP1, RDX, RSU1, S100B, SAMM50, SDR39U1, SEC14L2, SERPINB9, SLC25A22, SLC8A2, SMAP1, SMARCC2, SNAP25, SNTB1, SNU13, SOD1, SORCS2, SPART, STMN1, STXBP1, SUCLG1, SV2A, TJP1, TMT1A, TNIK, TOLLIP, TOMM70, TPM3, TPM4, TPT1, TRIM2, TRIM28, TSN, TUBB4B, UBE2L3, USP7, VAT1L, VPS35, YES1

Column: 41598_2017_9481_MOESM2_ESM.xlsx-Filtered_Quantified_Proteins-Gene_names
Caption: Related Manuscript File
Genes (1294): A2M, AAK1, AARS1, AASS, ABAT, ABHD10, ABHD14B, ABI2, ABLIM1, ABR, ACAA1, ACAA2, ACADM, ACADS, ACADSB, ACAT1, ACAT2, ACBD7, ACLY, ACO1, ACO2, ACOT13, ACOT9, ACOX1, ACTA2, ACTB, ACTG1, ACTN1, ACTN4, ACTR10, ACTR1A, ACTR1B, ACTR2, ACTR3, ACYP1, ACYP2, ADAM10, ADD1, ADD2, ADD3, ADH5, AGK, AGL, AGRN, AHCY, AHCYL1, AHCYL2, AHNAK, AHSA1, AIFM1, AK1, AK2, AK3, AK4, AKAP12, AKR1A1, AKR1B1, AKR7A2, ALAD, ALB, ALCAM, ALDH1A1, ALDH1L1, ALDH2, ALDH4A1, ALDH5A1, ALDH6A1, ALDH7A1, ALDH9A1, ALDOA, ALDOC, AMPD2, AMPH, ANKFY1, ANXA1, ANXA11, ANXA2, ANXA4, ANXA5, ANXA6, ANXA7, AP1B1, AP1G1, AP2A1, AP2A2, AP2B1, AP2M1, AP2S1, AP3B2, AP3D1, APEH, APEX1, APMAP, APOA1, APOD, APOE, APOL2, APOO, APPL1, APRT, AQP4, ARCN1, ARF5, ARHGAP1, ARHGDIA, ARHGDIB, ARHGEF7, ARL3, ARL6IP5, ARPC1A, ARPC1B, ARPC2, ARPC3, ARPC4, ARRB1, ASAH1, ASRGL1, ASS1, ATAD3A, ATG3, ATG7, ATIC, ATL1, ATP1A1, ATP1A2, ATP1A3, ATP1B1, ATP1B2, ATP2A2, ATP2B1, ATP2B4, ATP5F1A, ATP5F1B, ATP5F1C, ATP5F1D, ATP5MK, ATP5PB, ATP5PD, ATP5PO, ATP6AP1, ATP6V0A1, ATP6V0D1, ATP6V1A, ATP6V1B2, ATP6V1C1, ATP6V1D, ATP6V1E1, ATP6V1G2, ATP6V1H, ATXN10, BAG6, BAIAP2, BASP1, BBOX1, BCAN, BCAP31, BCAS1, BCKDHB, BCL2L13, BDH1, BDH2, BGN, BIN1, BKGD, BLVRA, BLVRB, BROX, BUB3, BZW1, C1QBP, C3, C4A, CA1, CA2, CACNA2D1, CACYBP, CADM1, CADM2, CADM3, CADPS, CALB1, CALB2, CALM2, CALR, CAMK1D, CAMK2A, CAMK2D, CAMKV, CAND1, CANX, CAP1, CAP2, CAPG, CAPN1, CAPN2, CAPN5, CAPNS1, CAPS, CAPZA1, CAPZA2, CASK, CAT, CAV1, CBR1, CBR3, CBX3, CCDC88A, CCT2, CCT3, CCT4, CCT5, CCT6A, CCT7, CCT8, CD38, CD44, CD47, CD55, CD59, CD81, CD9, CDC42, CDC42EP4, CDH2, CDK5, CDS2, CEND1, CFL1, CFL2, CHCHD3, CHDH, CHORDC1, CISD1, CKAP5, CKB, CKMT1A, CLASP2, CLIC1, CLIC4, CLIP2, CLTB, CLTC, CLU, CMBL, CMPK1, CMPK2, CNDP2, CNN3, CNP, CNRIP1, CNTN1, CNTNAP1, COL14A1, COL18A1, COL1A1, COL1A2, COL4A1, COL4A2, COL6A1, COL6A2, COMT, COPB1, COPB2, COPS4, COPS5, COPS8, CORO1A, CORO1B, CORO1C, CORO2B, COTL1, COX4I1, COX5A, COX5B, COX6B1, COX7A2, COXFA4, CPE, CPNE1, CPNE3, CPNE6, CPT2, CRABP1, CRAT, CRIP2, CRKL, CRMP1, CRYAB, CRYL1, CRYM, CRYZ, CS, CSDE1, CSE1L, CSNK2A1, CSRP1, CSTB, CTBP1, CTNNA2, CTNNB1, CTNND1, CTNND2, CTSB, CTSD, CTSH, CTTN, CUL3, CUTA, CYB5B, CYB5R1, CYB5R3, CYC1, CYCS, CYRIA, CYRIB, CZIB, DAAM2, DAG1, DARS1, DBN1, DBNL, DBT, DCLK1, DCLK2, DCPH1, DCTN1, DCTN2, DCTN3, DCTN4, DCXR, DDAH1, DDAH2, DDB1, DDT, DDX1, DDX17, DDX19A, DDX39B, DDX5, DDX6, DECR1, DHX9, DIABLO, DLAT, DLD, DLG3, DLG4, DLST, DMD, DMXL2, DNAJA2, DNAJB1, DNAJC11, DNAJC5, DNAJC6, DNM1L, DNM2, DNPEP, DNPH1, DPP3, DPP6, DPYSL2, DPYSL3, DPYSL4, DPYSL5, DSP, DSTN, DTNA, DYNC1H1, DYNC1I1, DYNC1I2, DYNC1LI2, ECH1, ECHDC1, ECHS1, ECI1, EEA1, EEF1A1, EEF1A2, EEF1B2, EEF1D, EEF1G, EEF2, EFHD2, EFTUD2, EHD3, EIF2S1, EIF2S3B, EIF3A, EIF3B, EIF3G, EIF4A2, EIF4H, EIF5A, EIF6, ELAVL1, ELOB, ENAH, ENDOD1, ENO2, ENOPH1, ENPP6, ENTPD2, EPB41L1, EPB41L3, EPHX1, EPHX2, EPN1, EPPK1, EPRS1, EPS15L1, ERAP1, ERC1, ERLIN2, ERO1A, ERP29, ERP44, ESD, ETFA, EZR, F13A1, FABP3, FABP5, FABP7, FAH, FAHD1, FAM169A, FARP1, FARSB, FASN, FBXO2, FDPS, FECH, FERMT2, FGA, FGB, FGF1, FGG, FH, FHL1, FIS1, FKBP2, FKBP4, FLNA, FLNB, FLNC, FLOT1, FLOT2, FN3K, FNTA, FSCN1, FTH1, FTL, FUS, FXYD6, G6PD, GALK1, GAMT, GANAB, GAP43, GART, GATD1, GATM, GCA, GCLC, GCSH, GDA, GDAP1, GDI1, GDI2, GET3, GFAP, GFUS, GIT1, GJA1, GK, GLO1, GLOD4, GLRX3, GLS, GLUD1, GLUL, GMFB, GMPPB, GMPR, GMPS, GNA13, GNAI1, GNAI2, GNAI3, GNAL, GNAO1, GNAQ, GNAZ, GNB1, GNB2, GNB4, GNB5, GNG4, GNPDA1, GNPDA2, GOT1, GOT2, GPD2, GPHN, GPI, GPM6A, GPM6B, GPR37L1, GPS1, GPX1, GPX4, GRB2, GRHPR, GSN, GSR, GSS, GSTM1, GSTM2, GSTM3, GSTM4, GSTM5, GSTO1, GSTP1, GUK1, GYG1, H2AX, H2BC12L, H3-3A, H4C1, HACD3, HADH, HADHA, HADHB, HAGH, HAPLN1, HARS1, HBA1, HBB, HBD, HDGF, HDGFL3, HDHD2, HEBP1, HEPACAM, HIBADH, HIBCH, HINT1, HINT2, HINT3, HK1, HNMT, HNRNPA0, HNRNPA1, HNRNPA2B1, HNRNPA3, HNRNPC, HNRNPD, HNRNPDL, HNRNPF, HNRNPH1, HNRNPH2, HNRNPH3, HNRNPK, HNRNPL, HNRNPM, HNRNPU, HNRNPUL1, HP, HPCAL1, HPRT1, HSD17B10, HSD17B12, HSD17B4, HSDL2, HSP90AA1, HSP90AB1, HSP90B1, HSPA12A, HSPA1B, HSPA2, HSPA4, HSPA4L, HSPA5, HSPA8, HSPA9, HSPB1, HSPD1, HSPE1, HSPG2, HSPH1, HUWE1, HYOU1, IAH1, IARS2, ICAM5, IDH1, IDH2, IDH3A, IDH3B, IDH3G, IFIT1, IFIT3, IGSF8, ILF2, ILF3, IMMT, IMPA1, INA, INPP1, IPO5, IPO7, IQGAP1, ISOC2, ISYNA1, ITGA6, ITGAV, ITGB1, ITGB4, ITIH4, JUP, KBTBD11, KCTD12, KHSRP, KIAA0513, KIF1A, KIF2A, KIF5B, KLC1, KPNA3, KPNA4, KPNB1, KRAS, KRT1, KRT10, KRT14, KRT16, KRT2, KRT5, KRT9, KTN1, KYAT3, L1CAM, LAMA2, LAMA5, LAMB2, LAMC1, LAMP5, LANCL1, LANCL2, LAP3, LARS1, LCP1, LDHA, LDHB, LETM1, LGALS1, LGALS3, LGALSL, LHPP, LLGL1, LMNA, LMNB2, LOC102724023, LONP1, LRP1, LRPPRC, LRRC47, LRRC4B, LRSAM1, LSAMP, LTA4H, LY6H, LYPLA2, MACF1, MACROD1, MAOA, MAOB, MAP1A, MAP1B, MAP1S, MAP2, MAP2K1, MAP2K2, MAP6, MAPK1, MAPK3, MAPRE1, MAPRE2, MAPRE3, MARCKS, MAT2A, MATR3, MBP, MCCC1, MDH1, MDH2, ME1, ME2, ME3, MGST3, MICOS13, MIF, MLC1, MMUT, MPI, MPP2, MPST, MSN, MT-CO2, MTAP, MTCH2, MTHFD1, MTPN, MTSS2, MTX1, MTX2, MVP, MX1, MYADM, MYDGF, MYH10, MYH11, MYH14, MYH9, MYL12B, MYL6, MYO18A, MYO5A, NACA, NAE1, NAGK, NAMPT, NANS, NAP1L1, NAP1L4, NAPA, NAPB, NAPG, NAPRT, NARS1, NAXE, NCAM1, NCAM2, NCAN, NCDN, NCKAP1, NDRG1, NDRG2, NDRG4, NDUFA10, NDUFA11, NDUFA12, NDUFA13, NDUFA2, NDUFA5, NDUFA6, NDUFA8, NDUFA9, NDUFB10, NDUFB11, NDUFB8, NDUFB9, NDUFS1, NDUFS2, NDUFS3, NDUFS4, NDUFV1, NDUFV2, NEBL, NECAP1, NEFH, NEFL, NEFM, NEGR1, NES, NFASC, NFS1, NHERF1, NID1, NID2, NIPSNAP1, NIPSNAP2, NIPSNAP3A, NIT1, NIT2, NME1-NME2, NNT, NOS1, NOVA2, NPC2, NPEPPS, NPM1, NQO1, NSF, NSFL1C, NT5C, NT5C2, NT5E, NTM, NUBPL, NUCLEOLIN, NUDC, NUDT21, NUTF2, OAT, OCIAD1, OGA, OGDH, OGDHL, OGT, OLA1, OMG, OMP, OPA1, OPCML, OPLAH, ORM1, OSBPL1A, OSCP1, OTUB1, OXCT1, OXR1, OXSR1, P4HB, PABPC1, PACS1, PACSIN1, PADI2, PAFAH1B1, PAFAH1B2, PAFAH1B3, PAICS, PAK1, PALLD, PALM, PARK7, PARP1, PBXIP1, PC, PCBP1, PCBP2, PCBP3, PCCA, PCCB, PCMT1, PCYOX1, PCYT2, PDCD6, PDCD6IP, PDE12, PDE6D, PDHA1, PDHB, PDHX, PDIA3, PDIA6, PDLIM5, PDXK, PDXP, PEA15, PEBP1, PEF1, PEPD, PFKFB2, PFKL, PFKM, PFKP, PFN1, PFN2, PGAM1, PGAM2, PGD, PGK1, PGLS, PGM1, PGM2, PGM2L1, PGP, PGRMC1, PHB1, PHB2, PHGDH, PHPT1, PHYHIP, PHYHIPL, PIN1, PIP4K2A, PIP4K2B, PITHD1, PITPNA, PKM, PLCB1, PLCD3, PLEC, PLIN3, PLP1, PLPBP, PLPP3, PLXNB2, PNP, PNPO, PON2, PPA1, PPIA, PPIB, PPIF, PPIL1, PPM1E, PPME1, PPP1R12A, PPP1R1B, PPP1R7, PPP2CB, PPP2R1A, PPP2R2A, PPP3CA, PPP5C, PPT1, PRDX1, PRDX2, PRDX3, PRDX5, PRDX6, PRELP, PREP, PRKAR1A, PRKAR2A, PRKAR2B, PRKCA, PRKCG, PRKCSH, PRKDC, PRKRA, PRMT5, PRNP, PRODH, PRPF19, PRPH, PRPS1, PRPSAP2, PRSS1, PRXL2A, PRXL2B, PSAT1, PSMA1, PSMA2, PSMA3, PSMA4, PSMA6, PSMA7, PSMB2, PSMB3, PSMB4, PSMB5, PSMB6, PSMC2, PSMC3, PSMC6, PSMD10, PSMD11, PSMD12, PSMD13, PSMD14, PSMD2, PSMD4, PSMD5, PSMD6, PSMD7, PSMD8, PSME2, PSMF1, PSPC1, PTBP1, PTBP2, PTGDS, PTGES2, PTGR1, PTGR2, PTPA, PTPN11, PTPN23, PTPRA, PTPRZ1, PTRHD1, PURA, PURB, PYGB, PYGM, QDPR, QKI, QPRT, RAB10, RAB11B, RAB14, RAB18, RAB1A, RAB21, RAB2A, RAB35, RAB3A, RAB3C, RAB5B, RAB5C, RAB6B, RAB7A, RAB8B, RABGGTA, RAC1, RACK1, RAD23B, RAD50, RALA, RAN, RAP1B, RAP1GAP, RAP1GDS1, RARS1, RBBP4, RBM4, RBMX, RBP1, RCN2, RDX, REEP5, RHEB, RHOA, RHOB, RIDA, RMDN3, RNH1, RPL12, RPLP0, RPN1, RPS10-NUDT3, RPS2, RPS3, RPS5, RPS7, RPSA, RSU1, RTCB, RTN1, RTN4, RTRAF, RUVBL1, RUVBL2, S100A1, S100A13, S100B, SAMM50, SAR1A, SCARB2, SCCPDH, SCGN, SCRIB, SCRN1, SCRN2, SDHA, SDHB, SDR39U1, SEC13, SEC14L2, SELENBP1, SEPTIN10, SEPTIN11, SEPTIN3, SEPTIN6, SEPTIN7, SEPTIN8, SERPINA3, SERPINB1, SERPINB6, SERPINB9, SERPINH1, SF3B2, SF3B3, SFXN1, SFXN3, SFXN5, SGTA, SH3BGRL, SH3BGRL2, SH3BGRL3, SH3GL2, SH3GL3, SH3GLB1, SH3GLB2, SIRPA, SIRT2, SKP1, SLC12A5, SLC17A7, SLC1A2, SLC1A3, SLC1A4, SLC25A11, SLC25A12, SLC25A22, SLC25A3, SLC25A4, SLC25A5, SLC2A1, SLC32A1, SLC3A2, SLC44A1, SLC44A2, SLC4A4, SLC6A1, SLC6A11, SLC6A17, SLC8A2, SLK, SMAP1, SMARCC2, SMS, SNAP25, SNAP91, SNCA, SNCB, SNCG, SND1, SNRPE, SNTA1, SNTB1, SNU13, SNX1, SNX2, SNX3, SOD1, SOD2, SORCS2, SORD, SPART, SPR, SPTAN1, SPTBN1, SPTBN2, SRCIN1, SRI, SRM, SRPK2, SRR, SRSF7, SSB, SSBP1, ST13, STAT1, STAT3, STK39, STMN1, STOM, STOML2, STRN3, STX12, STX1A, STX1B, STXBP1, SUCLA2, SUCLG1, SUGT1, SULT4A1, SUOX, SV2A, SYN1, SYN2, SYN3, SYNCRIP, SYNGR3, SYNJ1, SYNPR, SYP, SYT1, TAGLN, TAGLN2, TAGLN3, TALDO1, TARDBP, TBC1D24, TBC1D9B, TBCB, TCP1, TF, TGM2, THY1, TIMM50, TINAGL1, TJP1, TJP2, TKFC, TKT, TLN1, TLN2, TMEM163, TMOD2, TMT1A, TNC, TNIK, TNPO1, TNR, TOLLIP, TOMM40, TOMM70, TPI1, TPM3, TPM4, TPP1, TPPP, TPPP3, TPT1, TRIM2, TRIM28, TRIO, TSG101, TSN, TST, TTLL12, TTR, TTYH1, TUBA1A, TUBA4A, TUBA8, TUBB, TUBB2A, TUBB3, TUBB4A, TUBB4B, TUBB6, TUFM, TXN, TXN2, TXNDC17, TXNL1, TXNRD1, UBA1, UBA3, UBA6, UBE2D3, UBE2K, UBE2L3, UBE2M, UBE2N, UBE2V2, UBXN6, UCHL1, UCHL3, UFC1, UFL1, UQCRC1, UQCRC2, UQCRFS1, UQCRQ, USO1, USP11, USP14, USP47, USP5, USP7, USP9X, UTRN, VAPB, VARS1, VAT1, VAT1L, VBP1, VCL, VCP, VDAC1, VDAC2, VDAC3, VIM, VPS26B, VPS29, VPS33A, VPS35, VSNL1, VTA1, WARS1, WDR1, WDR37, WDR7, XPNPEP1, XPO1, XPO7, XRCC5, XRCC6, YARS1, YES1, YWHAB, YWHAE, YWHAG, YWHAH, YWHAQ, YWHAZ
